Paper: PMC8564895 (part 3 of 3)
Gene lists read by software from the paper's tables and supplementary files (Rummagene). Names were converted to human gene symbols, whatever the organism studied; row order is not kept.

Column: jciinsight-6-132335-s029.xlsx-pH19_sPIF_DM_CpGs-Unnamed_7
Caption: Supplemental data set 1
Genes (2496): AARS1 AATF ABAT ABCA1 ABCA13 ABCB1 ABCC11 ABCC12 ABCC3 ABCG1 ABCG4 ABL1 ABL2 ABLIM1 ABLIM2 ABR ABTB2 ABTB3 ACACB ACAD10 ACAP1 ACER1 ACER2 ACKR2 ACO2 ACOT11 ACOT7 ACOX3 ACOXL ACSL5 ACSS1 ACSS2 ACTL8 ACTN1 ACTN2 ACTN3 ACTN4 ACTR2 ACTR3B ACVR1C ADAM11 ADAM22 ADAM33 ADAMTS13 ADAMTS14 ADAMTS16 ADAMTS18 ADAMTS2 ADAMTS7 ADAMTSL3 ADAP1 ADARB1 ADARB2 ADCY2 ADCY5 ADCY7 ADCYAP1 ADCYAP1R1 ADD1 ADD2 ADGB ADGRA1 ADGRB1 ADGRB2 ADGRD1 ADGRD2 ADGRG1 ADGRG2 ADGRG4 ADGRL2 ADGRL3 ADGRV1 ADORA1 ADSS1 AFAP1 AFDN AFF2 AFF3 AFF4 AFG1L AFG3L2 AGAP1 AGAP2 AGAP3 AGBL1 AGK AGO2 AGXT AHCYL2 AHNAK AHRR AIP AJAP1 AK4 AK7 AKAP1 AKAP13 AKAP9 AKR1B15 AKR1C1 AKR1C4 ALDH1A2 ALDH1L1 ALG6 ALK ALKAL2 ALOXE3 AMDHD2 AMPH ANAPC16 ANGPTL6 ANHX ANK1 ANKDD1A ANKFY1 ANKRD11 ANKRD30BL ANKRD31 ANKRD50 ANKRD6 ANKS1B ANO1 ANO2 ANO3 ANO7 ANO8 ANTXR1 ANXA4 ANXA6 AOPEP AP1S3 APBB1IP APBB2 APH1B APOD AQP12B ARAP2 ARAP3 ARCN1 ARHGAP20 ARHGAP21 ARHGAP22 ARHGAP26 ARHGAP27 ARHGAP36 ARHGAP39 ARHGAP42 ARHGAP44 ARHGEF1 ARHGEF10L ARHGEF17 ARHGEF19 ARHGEF2 ARHGEF3 ARHGEF38 ARHGEF6 ARID3A ARID4B ARMH3 ARNT2 ARPC1B ARPIN-AP3S2 ARRB1 ARRDC1 ARRDC4 ARSJ ARTN ASAP2 ASB2 ASB3 ASCL2 ASIC1 ASIC2 ASMT ASPG ASPSCR1 ASS1 ASTN2 ATAD3A ATCAY ATF7 ATF7IP2 ATG16L2 ATG7 ATG9B ATP10A ATP12A ATP2B2 ATP2B4 ATP4B ATP6V1C2 ATP8A2 ATP8B3 ATP9A ATRNL1 ATXN10 AUTS2 AVL9 B3GALT5 B3GAT1 B3GNT2 B3GNT4 B4GALNT2 B4GALT7 BAGE3 BAHCC1 BAHD1 BAIAP2 BAIAP2L1 BAIAP3 BAK1 BANP BARHL1 BCAS4 BCKDHB BCL11B BCL3 BCR BDKRB1 BEAN1 BEGAIN BEST1 BFSP2 BGN BICC1 BICDL1 BICRA BIN3 BLNK BMP2 BMP4 BMP6 BMP7 BMP8A BMPR1A BMPR2 BMX BNIP3 BOLA2 BORCS5 BPI BPIFB3 BPTF BRCA1 BRD9 BRF1 BRINP3 BRWD1 BSN BTBD16 BTBD9 BTK BYSL C10orf90 C11orf16 C14orf132 C16orf96 C19orf44 C19orf84 C1orf105 C1orf146 C1orf159 C3 C5AR1 C5AR2 C5orf47 C5orf52 C6 C8G C8orf44-SGK3 C8orf76 C9orf50 CA10 CA12 CA13 CA5A CA6 CA7 CABIN1 CABP1 CABP7 CACHD1 CACNA1A CACNA1B CACNA1C CACNA1E CACNA1G CACNA1H CACNA1I CACNA2D1 CACNA2D2 CACNA2D3 CACNA2D4 CACNG3 CACNG4 CACNG8 CADM2 CADPS CALN1 CAMK1D CAMK2B CAMKK2 CAMKMT CAMSAP1 CAMTA1 CANT1 CAPN15 CAPN8 CARD11 CARD9 CARM1 CARMIL1 CASP8 CASQ2 CASR CASS4 CAST CASZ1 CATSPERG CBFA2T3 CBL CBR3 CBS CBX5 CBX7 CCAR1 CCDC102B CCDC117 CCDC146 CCDC154 CCDC158 CCDC175 CCDC27 CCDC3 CCDC33 CCDC39 CCDC47 CCDC60 CCDC69 CCDC7 CCDC73 CCDC85A CCDC86 CCM2L CCNA1 CCNF CCR6 CCSAP CCSER1 CCSER2 CCT6A CD200 CD22 CD33 CD79B CD99L2 CDC14B CDC40 CDCA7L CDH1 CDH11 CDH12 CDH13 CDH15 CDH17 CDH18 CDH22 CDH23 CDH3 CDH4 CDH5 CDH6 CDH8 CDHR2 CDK11B CDK18 CDS1 CDX2 CDYL CEACAM21 CEACAM3 CECR2 CELF1 CELF2 CELF4 CELSR2 CEMIP CEP290 CEP43 CEP72 CERCAM CERS3 CERS6 CES5A CFAP251 CFAP46 CFAP52 CFAP57 CFAP74 CFAP77 CFDP1 CFTR CHADL CHAT CHCHD6 CHD5 CHD6 CHFR CHL1 CHLSN CHMP3 CHN1 CHODL CHP2 CHRNA3 CHRNA4 CHRNB1 CHRNB4 CHST11 CHST15 CHST7 CHST8 CIB1 CIB4 CIDEA CIMIP2A CIMIP2C CKM CLCN7 CLDN11 CLDN16 CLEC18C CLEC4C CLIC5 CLMB CLPSL1 CLPTM1L CLPX CLTB CLTCL1 CLU CLUL1 CMKLR2 CNBD1 CNGA3 CNGB3 CNMD CNNM4 CNOT10 CNOT9 CNTN1 CNTN4 CNTNAP1 CNTNAP2 CNTROB COG5 COG7 COL11A2 COL13A1 COL18A1 COL19A1 COL20A1 COL22A1 COL23A1 COL26A1 COL4A1 COL5A1 COL5A2 COL6A3 COL9A3 COMMD1 COMMD6 COMP COMT COQ6 CORO7-PAM16 COX4I2 COX5B COX7B2 CPAMD8 CPLX2 CPNE5 CPNE7 CPNE9 CPPED1 CPXM2 CRACD CRACR2A CRAMP1 CRB3 CRHR1 CRK CRLF1 CRLF2 CROCC CRTAC1 CRYBB1 CRYL1 CSGALNACT1 CSMD1 CSMD2 CSMD3 CSNK1D CSNK1G1 CSRNP1 CSRP2 CSTF1 CSTF3 CTBP2 CTCFL CTDSPL2 CTIF CTNNA2 CTNNAL1 CTNND2 CTNS CTRB1 CUEDC1 CUL1 CUL4B CUX1 CUX2 CYB561 CYB5D1 CYB5R3 CYBC1 CYFIP1 CYP11A1 CYP11B1 CYP27C1 CYP2A6 CYP2U1 CYP4F22 CYS1 CYTH1 CYTH3 CYTH4 CYTIP D2HGDH DAB1 DAB2IP DACH1 DAP DAPP1 DAZAP1 DBH DCAF4 DCBLD1 DCC DCDC2 DCLK1 DCST1 DCX DDN DDX19A DDX39B DEFB106A DEK DENND1A DENND2A DEPDC5 DEPTOR DESI2 DFFB DGKG DGKH DGLUCY DHH DHRS9 DIAPH1 DIDO1 DIP2B DIP2C DISP3 DIXDC1 DKK3 DKKL1 DLG1 DLG2 DLG3 DLG4 DLGAP1 DLGAP2 DLGAP3 DLGAP4 DLL1 DLX1 DLX6 DMD DMRT2 DMXL1 DNAAF11 DNAH1 DNAH10 DNAH14 DNAH17 DNAH2 DNAI1 DNAJA4 DNAJB1 DNAJC1 DNHD1 DNM2 DNMT3A DNMT3L DOC2B DOCK1 DOCK2 DOCK8 DOK2 DOK7 DONSON DPEP1 DPF3 DPP10 DPP4 DPP6 DPP9 DPY19L4 DPYS DPYSL3 DRC1 DRC11 DRC3 DRC7 DRC8 DRD2 DSC3 DSCAM DSCAML1 DST DTHD1 DTX1 DUOXA1 DUSP14 DUSP22 DVL2 DYNC1I1 DYRK1A EBF1 EBF3 EBF4 EBPL ECE2 ECEL1 ECHDC2 EDAR EDARADD EDEM2 EDIL3 EEF2K EEF2KMT EFHD2 EFNA1 EFNA2 EFNA3 EFNA4 EGFL6 EGFL7 EGFR EGLN3 EHBP1 EHD1 EHMT1 EIF2D EIF4B EIF4E3 ELAC2 ELANE ELAVL4 ELF1 ELF2 ELFN2 ELK3 ELL ELMO1 ELN ELP2 EMC8 EMID1 EMILIN2 EML1 EML4 EMX2 ENTPD1 ENTPD6 ENTR1 ENTREP1 ENTREP2 EPB41L1 EPB41L3 EPB41L5 EPHA10 EPHA8 EPHB1 EPHB2 EPHX2 EPN2 EPS8L2 EPSTI1 ERBB3 ERBB4 ERC2 ERCC1 ERCC3 ERG ERI2 ERICH5 ERP44 ESPN ESPNL ESRP1 ESRRG ESYT3 ETNK2 ETV7 EVA1C EVC2 EVX1 EXD2 EXD3 EXOC3L4 EXOC4 EXOC6B EXT1 EYA2 EYA3 EYS F10 F13A1 F2RL1 FAAP20 FABP5 FAF1 FAIM2 FAM107B FAM135B FAM13A FAM149A FAM168B FAM171A2 FAM178B FAM184A FAM186A FAM194C FAM20A FAM221A FAM222A FAM222B FAM234A FAM3B FAM53A FAM53B FARP1 FARS2 FAS FAT1 FBF1 FBH1 FBLIM1 FBLN2 FBLN5 FBN3 FBP1 FBRSL1 FBXL16 FBXL18 FBXL7 FBXO15 FBXO21 FBXO34 FBXO36 FBXO39 FBXO40 FBXW4 FCGBP FCHO1 FDFT1 FEZ1 FFAR4 FGD2 FGD3 FGF12 FGF14 FGF18 FGF23 FGF3 FGFR1 FGFR2 FGFR3 FGGY FGR FHAD1 FHIT FHL1 FHL2 FIBCD1 FKBP5 FLI1 FLT3 FLT4 FLVCR1 FMN1 FMNL2 FN3K FNBP1 FOS FOXB1 FOXK1 FOXK2 FOXN3 FOXP1 FOXP2 FREM1 FREM2 FRMD3 FRMD4B FRMD5 FRMD6 FSIP1 FTCD FTO FUT6 FYN G3BP1 GABARAPL1 GABBR2 GABRA4 GABRA5 GABRB1 GABRB3 GABRD GABRG2 GABRG3 GAD2 GAK GAL3ST2 GALNS GALNT13 GALNT14 GALNT15 GALNT16 GALNT17 GALNT18 GALNT2 GALNT6 GALNT9 GANC GAS7 GASK1A GATA1 GATA2 GATA3 GATA4 GATA5 GATA6 GATAD2A GATB GCGR GCK GDF10 GDF6 GDNF GDPD5 GET4 GFI1 GFPT1 GFRA1 GFRA2 GGT1 GGT5 GHR GIGYF2 GINS2 GIP GIPC2 GJA4 GKAP1 GLB1L2 GLB1L3 GLDN GLI2 GLIPR2 GLIS1 GLP1R GLP2R GLUL GMDS GMEB2 GNA14 GNAI1 GNAI2 GNAO1 GNAS GNAZ GNG4 GNG7 GNGT1 GOLM1 GOSR2 GPAT3 GPC3 GPC5 GPC6 GPHN GPM6A GPR12 GPR142 GPR158 GPR26 GPR50 GPX7 GRB2 GRB7 GREB1 GRHL2 GRID1 GRID2 GRID2IP GRIK3 GRIK4 GRIK5 GRIN2B GRIP1 GRIP2 GRK3 GRK5 GRK7 GRM1 GRM4 GRM7 GRM8 GRTP1 GSDMD GSE1 GSG1L GSN GTF2IRD1 GTF2IRD2B GTF3C1 GTF3C2 GUCY1A2 GUCY2D GYG2 HABP2 HADH HAMP HAND1 HAS3 HAVCR2 HBG2 HCN2 HCRTR1 HDAC4 HDAC7 HDGF HDLBP HECTD1 HEPHL1 HEXB HEXD HFE HHAT HID1 HIPK2 HLA-DPB1 HLCS HLF HLTF HMBS HMGXB3 HNF1B HNF4A HNRNPF HOXA9 HOXB3 HOXD11 HPCAL1 HPD HPSE2 HRH2 HRK HS3ST1 HS3ST2 HS3ST3A1 HS3ST3B1 HS3ST4 HS6ST3 HSF5 HSPA12A HSPG2 HTR1E HTR3B HTR4 HTR7 HTRA1 HTRA3 HUNK IBTK ICAM1 ICOSLG IDUA IFT140 IGF2BP3 IGFL2 IGFN1 IGHMBP2 IGLON5 IGSF21 IGSF5 IGSF9 IHH IKBKB IKBKE IL19 IL1R1 IL1RAP IL1RAPL1 IL20RA IL22RA2 IL23R IL2RB IL34 IL40 IL4R IL6 ILDR2 ILF3 ILKAP INKA2 INO80 INPP5A INPP5B INPP5D INSR IP6K3 IPCEF1 IPMK IQCH IQCJ IQCJ-SCHIP1 IQSEC1 IQSEC3 IRAG1 IRAK2 IREB2 IRF4 IRF5 IRX1 IRX4 ISL1 ISY1-RAB43 ITGA3 ITGAE ITGAL ITGAM ITGB2 ITGB4 ITIH5 ITK ITM2C ITPKA ITPKB IZUMO1 JADE2 JAG2 JAK3 JAKMIP1 JAKMIP3 JAM3 JARID2 JAZF1 JCAD JPH3 JPT1 JUP KANK1 KANK4 KATNAL2 KATNBL1 KAZN KCNA2 KCNA6 KCNB1 KCNC2 KCND2 KCNG1 KCNH3 KCNH5 KCNH6 KCNH7 KCNIP1 KCNIP2 KCNIP3 KCNJ1 KCNJ12 KCNJ2 KCNJ4 KCNJ9 KCNK10 KCNK13 KCNK2 KCNK4 KCNK9 KCNMA1 KCNMB3 KCNQ1 KCNQ2 KCNQ3 KCNQ4 KCNS2 KCNT1 KCTD2 KDM1B KDM2B KDM4B KHDC4 KHDRBS2 KHDRBS3 KHSRP KIAA1671 KIF17 KIF1A KIF26A KIF6 KIF7 KIRREL1 KIRREL3 KL KLF13 KLHL18 KLHL29 KLHL32 KLHL7 KMO KMT2C KMT2E KNDC1 KPNA3 KRT19 KRT32 KRT78 KSR2 L3MBTL1 L3MBTL4 LAMA1 LAMA2 LAMA3 LAMA5 LARGE1 LAT2 LAYN LCMT1 LCN1 LCN15 LCORL LDLRAD1 LDLRAD2 LDLRAD3 LDLRAD4 LDLRAP1 LEKR1 LEPR LGALS3BP LGALS9C LGR6 LHFPL1 LHFPL2 LHFPL3 LHX3 LHX4 LHX5 LHX6 LHX8 LILRA6 LIMCH1 LIMS2 LIN28A LINGO1 LINGO2 LIPA LLGL2 LMF1 LMO1 LMO7 LMOD1 LMOD2 LMTK1 LMX1A LMX1B LOXHD1 LPAR2 LPCAT1 LRBA LRGUK LRMDA LRP1B LRP4 LRP5 LRP6 LRRC1 LRRC2 LRRC3 LRRC31 LRRC38 LRRC4B LRRC4C LRRC71 LRRC73 LRRC74A LRRC75A LRRFIP1 LRRK1 LSM14B LSP1 LTAP1 LTBP1 LTBP2 LTK LTO1 LUC7L LYNX1 LYSMD4 MACF1 MACROD1 MAD1L1 MAF1 MAG MAGEB16 MAGI1 MAGI3 MAK16 MALL MAML3 MAN1C1 MAP2K1 MAP2K3 MAP2K6 MAP3K13 MAP3K15 MAP3K5 MAP7D3 MAPKAPK2 MAPT MARCHF10 MARK4 MASP1 MATN4 MBP MCC MCF2L MCF2L2 MCM7 MCOLN1 MCTP1 MDGA1 MDGA2 ME1 MECOM MED16 MED19 MED26 MEFV MEGF11 MEGF6 MEIOC MEIS2 MELTF MEOX1 MERTK MESP2 MEST METTL27 MFGE8 MFN2 MGA MGAT3 MGAT4D MGAT5 MGLL MGMT MICAL2 MICALL2 MIDN MIER2 MIGA1 MISO1 MITF MKRN1 MLPH MMD2 MMEL1 MMP17 MMP21 MMP25 MMP9 MN1 MNT MNX1 MOB2 MORN1 MORN3 MOSPD3 MOV10 MOV10L1 MPO MPP4 MPPED1 MPPED2 MPRIP MRAS MRC2 MRO MROH5 MROH7 MROH8 MRPL2 MRPL30 MRTFB MSH2 MSLN MSR1 MSRA MT1A MTA3 MTHFD1 MTHFD2L MTSS1 MTSS2 MUC12 MUC2 MUC4 MUC5B MUC6 MVB12B MVP MXRA7 MYADML2 MYBBP1A MYBL2 MYBPC3 MYEOV MYH14 MYH15 MYH7 MYH9 MYMK MYO15A MYO15B MYO18A MYO1D MYO1E MYO1F MYO1H MYO5B MYO7A MYO7B MYO9B MYOCD MYOF MYOM2 MYRIP MYT1 MYT1L NAALADL2 NACC2 NALF1 NARF NAT16 NAV2 NBEA NBPF1 NBPF20 NBPF8 NCAN NCKAP5 NCKAP5L NCOR2 NDP NDRG3 NDRG4 NDUFB9 NDUFS5 NDUFV2 NECAB2 NECAB3 NECTIN1 NEDD4L NEDD9 NEGR1 NEK1 NEK5 NEK6 NELL2 NEO1 NETO1 NEU1 NEURL1 NEURL1B NEURL3 NEXMIF NF1 NFASC NFATC1 NFATC2 NFIA NFIC NFIX NGEF NHERF2 NHLH2 NHLRC4 NHSL2 NINJ1 NINL NIPA1 NIPAL3 NKAIN1 NKAIN3 NKAIN4 NKX2-2 NKX6-3 NLRP11 NLRP2 NLRP5 NLRP7 NMU NODAL NOL4 NOL4L NOS1 NOS1AP NOTCH1 NOTUM NOVA2 NOXA1 NPAS1 NPAS2 NPAS3 NPHP4 NPHS1 NPLOC4 NPM2 NPNT NPSR1 NR2E1 NR3C2 NR4A1 NR4A2 NRAP NRG3 NRXN1 NRXN3 NSD1 NSD2 NSG1 NSG2 NSMCE2 NTF3 NTM NTN1 NTN4 NTNG2 NTRK3 NTSR1 NUP155 NWD1 NXF3 NXN NYAP2 OAF OAS3 OBI1 OBSL1 OCA2 OGDHL OLFM1 OLFM2 OLFM3 ONECUT1 ONECUT3 OPA1 OPCML OR9Q1 OSBP2 OSBPL1A OSBPL2 OSCP1 OSGEP OSMR OTOP3 OTP OTUD6B OTUD7A OVOL2 P2RX7 PACRG PACSIN1 PAK5 PAK6 PALM2AKAP2 PAPLN PAPPA2 PAQR5 PARD3 PARD3B PARN PATJ PAX2 PAX3 PAX5 PAX7 PAX9 PAXBP1 PBX1 PBX3 PC PCBP3 PCDH11X PCDH15 PCDH19 PCDH9 PCDHGA1 PCED1B PCLO PCNT PCP4 PCP4L1 PCSK5 PCSK6 PCSK9 PDE10A PDE1C PDE2A PDE3A PDE3B PDE4B PDE4C PDE4D PDE6B PDE8A PDE9A PDGFRA PDGFRL PDILT PDSS2 PDX1 PDXDC1 PDXK PDZD2 PDZD4 PEBP4 PECR PELI2 PENK PEPD PER1 PER3 PERM1 PES1 PEX10 PEX14 PF4 PFKFB2 PFKFB3 PFKP PGAM2 PGBD5 PGGHG PGLYRP2 PHACTR1 PHACTR3 PHACTR4 PHF14 PHF20 PHF21A PHF21B PHGDH PHOSPHO2-KLHL23 PHRF1 PHYHD1 PIAS1 PIEZO2 PIGL PIK3C2A PIK3C2G PIK3CB PIK3CD PIK3R5 PIK3R6 PIP4K2A PITPNA PITPNC1 PITPNM2 PITRM1 PITX1 PITX2 PITX3 PIWIL3 PIWIL4 PKD1 PKD1L2 PKHD1 PKHD1L1 PKIB PKN2 PLA2G2F PLA2G4A PLA2G4D PLA2G7 PLAT PLCL2 PLD4 PLD5 PLEC PLEKHA2 PLEKHA5 PLEKHA6 PLEKHA7 PLEKHG1 PLEKHG5 PLEKHM1 PLK5 PLOD1 PLPP3 PLPPR1 PLPPR2 PLVAP PLXDC2 PLXNA4 PLXNB2 PLXND1 PMEPA1 PML PNPLA5 PNPLA7 PODNL1 POLN POLR2B PON1 POU2AF3 POU6F2 PPARA PPARGC1A PPCS PPFIA1 PPFIBP1 PPFIBP2 PPIE PPIL2 PPL PPM1E PPM1H PPM1J PPP1R12B PPP1R12C PPP1R14A PPP1R16B PPP1R37 PPP2R2A PPP2R2B PPP2R2C PRAM1 PRB4 PRDM12 PRDM16 PRDM6 PRELID3A PREP PREX1 PREX2 PRIM2 PRIMA1 PRKAG2 PRKAR1B PRKCA PRKCB PRKCH PRKCQ PRKCZ PRKG1 PRKN PRKX PRMT8 PROM1 PROM2 PRPF40B PRR16 PRR5 PRR5-ARHGAP8 PRRT1 PRRX1 PRRX2 PRSS16 PRSS38 PRSS54 PRTFDC1 PRUNE2 PRX PSCA PSD PSD2 PSD3 PSD4 PSG3 PSMB1 PSMD10 PSMD4 PSPH PSTPIP1 PTAFR PTCD1 PTCHD4 PTER PTGFR PTH1R PTH2R PTK2 PTK2B PTP4A1 PTPN3 PTPN9 PTPRB PTPRD PTPRG PTPRJ PTPRN2 PTPRO PTPRR PTPRS PTPRT PTPRU PXDN PXDNL PXMP4 PXT1 QKI QRFPR QRICH1 QSOX1 QTGAL R3HDML RAB11FIP4 RAB11FIP5 RAB2A RAB36 RAB3C RAB3IL1 RAB44 RAB6B RABEP1 RABGEF1 RABL2A RAD21L1 RAD51AP2 RAD51B RADIL RAI1 RALBP1 RALGDS RALGPS1 RANBP17 RANBP9 RAP1GAP2 RAPGEF1 RAPGEF5 RARA RARB RASAL1 RASAL3 RASD1 RASEF RASGEF1B RASGEF1C RASGRF1 RASGRF2 RASGRP2 RASL12 RAX RB1CC1 RBBP8NL RBFOX1 RBFOX3 RBL1 RBM19 RBM20 RBM4B RBPMS2 RCAN3 RCCD1 REEP1 RENBP REPS2 RERE RETREG1 RFX1 RFX4 RGMA RGPD3 RGS12 RGS3 RGS6 RHOBTB3 RIBC2 RIIAD1 RIMBP2 RIMS1 RIPK1 RIPOR2 RIPOR3 RLF RLIG1 RMDN2 RMI2 RMND5A RNASE2 RNF130 RNF157 RNF167 RNF180 RNF207 RNF214 RNF220 RNF39 RNFT2 RNH1 RNPEP RNPEPL1 ROBO1 ROBO2 ROR1 ROR2 RP1L1 RPGRIP1 RPH3A RPL13 RPL31 RPN1 RPS18 RPS19 RPS6KA2 RPTOR RRAGD RREB1 RSPH6A RSU1 RTEL1 RTF2 RTN4R RTN4RL1 RUNX1 RUNX1T1 RUNX3 RWDD2A RXFP2 RXRA RYR2 RYR3 S100Z S1PR2 SAA4 SAE1 SAFB2 SALL1 SALL3 SAMD11 SAMD3 SAMD4A SAMTOR SAR1B SARDH SASH1 SBF2 SBNO2 SCCPDH SCD5 SCFD2 SCN4B SCNN1B SCRIB SCRN1 SCTR SCUBE1 SCUBE3 SDC4 SDK1 SDK2 SEC14L1 SEC14L4 SEC14L6 SECTM1 SEH1L SELENOM SELENOO SEMA3B SEMA4B SEMA5A SEMA7A SENP8 SERP2 SERPINB9 SERPINF1 SERPINI1 SETBP1 SETD1A SETD2 SEZ6L SFSWAP SFXN1 SGCD SGCG SGCZ SGPP2 SH2D6 SH3BP2 SH3PXD2B SH3RF1 SH3TC1 SH3TC2 SHANK1 SHANK2 SHBG SHH SHISA6 SHISAL1 SHISAL2A SHLD1 SHOX SHROOM3 SIAH3 SIK3 SIN3B SIPA1L3 SIX4 SKAP1 SKI SLC12A5 SLC12A6 SLC12A8 SLC13A3 SLC13A4 SLC16A10 SLC16A2 SLC16A3 SLC18A1 SLC22A11 SLC22A12 SLC22A23 SLC24A1 SLC24A3 SLC24A4 SLC25A13 SLC25A21 SLC25A25 SLC25A34 SLC25A37 SLC25A48 SLC26A4 SLC26A7 SLC27A5 SLC28A3 SLC29A1 SLC29A4 SLC2A5 SLC2A8 SLC2A9 SLC30A3 SLC35F1 SLC38A10 SLC38A8 SLC39A13 SLC39A4 SLC39A6 SLC41A2 SLC44A5 SLC47A1 SLC4A4 SLC4A8 SLC51A SLC5A11 SLC67A1 SLC6A16 SLC6A19 SLC6A20 SLC6A4 SLC6A7 SLC7A3 SLC7A5 SLC9A2 SLC9A3 SLC9B1 SLC9C1 SLC9C2 SLCO2A1 SLCO4A1 SLCO4C1 SLCO6A1 SLFN12L SLFN13 SLIT1 SLIT3 SLX4IP SMAD4 SMAD6 SMAGP SMARCA4 SMC4 SMG6 SMIM3 SMIM35 SMO SMOC2 SMPD3 SMTNL2 SMYD3 SNAPC2 SND1 SNED1 SNRPN SNTA1 SNTG2 SNX22 SNX29 SNX3 SNX30 SOCS5 SOHLH2 SORBS1 SORCS2 SORCS3 SORT1 SOSTDC1 SOX5 SOX6 SP110 SP6 SPAG16 SPAG4 SPAG6 SPAG9 SPANXC SPANXN1 SPATA13 SPATA17 SPATA21 SPATA2L SPATA31C1 SPATS2 SPDL1 SPECC1 SPEG SPG21 SPHK2 SPIDR SPINDOC SPINK4 SPMAP2L SPMIP2 SPMIP8 SPNS3 SPOCK1 SPON1 SPON2 SPPL2B SPPL3 SPRED2 SPTBN1 SPTBN4 SQSTM1 SRGAP3 SRL SRRM3 SRRM4 SRSF3 SS18L1 SSBP3 SSC4D SSH1 SSNA1 SSR4 SSTR5 SSU72 SSUH2 ST13 ST14 ST18 ST3GAL4 ST6GAL2 ST6GALNAC1 ST6GALNAC2 ST8SIA2 ST8SIA3 ST8SIA6 STARD9 STAT5A STAT6 STC2 STK24 STK32A STK32B STK32C STK33 STMN2 STMN3 STOX1 STOX2 STPG1 STX8 STXBP5L STXBP6 STYX SUCLG2 SULF2 SULT2A1 SULT2B1 SULT4A1 SUMF1 SV2B SVIL SVOPL SYCE2 SYCP2L SYN2 SYN3 SYNDIG1 SYNE1 SYNE2 SYNE3 SYNGAP1 SYNPO SYT15 SYT17 SYT2 SYT7 TAB3 TAC1 TACC1 TACC2 TACC3 TAF3 TAFA2 TAFA4 TAFA5 TAPBP TBATA TBC1D14 TBC1D16 TBC1D19 TBC1D22A TBC1D30 TBCD TBXAS1 TBXT TCAF1 TCERG1L TCF24 TCF3 TCF7L1 TCF7L2 TDP1 TDRD1 TDRD12 TEAD1 TEAD2 TEAD4 TECPR1 TEF TEKT1 TEKT5 TELO2 TENM1 TENM2 TENM4 TET1 TEX101 TEX29 TEX35 TFCP2 TFR2 TG TGFB2 TGFBR3 TGIF2-RAB5IF TGM2 TH THRB THSD4 THSD7A THTPA TIAM2 TIMM44 TINCR TIPE3 TKTL1 TLE2 TLE6 TLL2 TLX2 TMC5 TMC6 TMCC3 TMED9 TMEM106A TMEM108 TMEM117 TMEM132B TMEM132C TMEM132D TMEM132E TMEM14B TMEM150B TMEM161B TMEM163 TMEM169 TMEM175 TMEM178B TMEM179 TMEM179B TMEM181 TMEM192 TMEM219 TMEM229B TMEM255B TMEM258 TMEM266 TMEM50A TMEM51 TMEM74 TMEM92 TMPRSS2 TMPRSS4 TMPRSS6 TMPRSS9 TNFAIP8 TNFRSF10A TNFRSF10C TNFRSF11A TNFRSF1B TNFRSF8 TNIK TNR TNRC18 TNRC6A TNS1 TNS3 TNXB TOGARAM2 TOM1 TOM1L2 TOP1MT TOX2 TOX3 TP73 TPCN2 TPD52 TPD52L1 TPD52L2 TPGS1 TPO TPPP TPSD1 TRABD2B TRAF3IP2 TRAPPC6A TRAPPC9 TRARG1 TRDN TRIM13 TRIM16 TRIM5 TRIM71 TRMT9B TROAP TRPC3 TRPM1 TRPM2 TRPM3 TRPM5 TRPS1 TRPV2 TRPV3 TRPV4 TRRAP TSC2 TSHZ2 TSNARE1 TSNAXIP1 TSPAN10 TSPAN11 TSPAN15 TSPAN4 TSPEAR TTC16 TTC39A TTC7A TTC7B TTLL1 TTLL11 TTLL9 TTYH1 TTYH3 TUB TUBB3 TUBB6 TULP4 TUT1 TVP23A TXNDC12 TXNRD1 TYW1B UBAC2 UBE2E1 UBE2I UBE2J1 UBE2J2 UBE2Q2 UBE2QL1 UBE3A UBFD1 UBL3 UBR2 UBTD1 UBXN2A UBXN7 UCKL1 UGGT2 UGT1A8 UGT2B17 UGT3A2 UHRF1 ULK2 ULK3 UMAD1 UMODL1 UNC13A UNC45B UNC5A UNC5B UNC5D UNC79 UNC80 UNC93A UNC93B1 UNK UNKL UPK1B UPP1 USP13 USP18 USP20 USP28 USP35 USP7 UTP20 UVSSA VAC14 VAT1L VAV1 VAV2 VCF2 VGLL4 VIL1 VIPR1 VIPR2 VIT VPS13A VPS26C VPS33A VPS35L VPS41 VPS53 VSTM2B VTI1A VWA5B1 VWA8 VWC2 VWF WASF2 WDFY4 WDR20 WDR25 WDR31 WDR59 WDR62 WDR86 WDR88 WIPI2 WNK2 WNT1 WNT2B WNT3 WNT7A WNT7B WNT9A WNT9B WRAP53 WSB2 WSCD1 WSCD2 WT1 WWC1 WWOX XDH XKR4 XKR6 XXYLT1 XYLT1 YEATS2 YTHDF1 YY1AP1 ZAN ZBED4 ZBTB1 ZBTB16 ZBTB32 ZBTB46 ZBTB7A ZBTB7C ZBTB8B ZC2HC1A ZC3H12D ZC3H3 ZC3H4 ZC3HC1 ZDHHC11 ZDHHC2 ZDHHC20 ZDHHC8 ZEB1 ZFAT ZFHX4 ZFP14 ZFP41 ZFP64 ZFPM1 ZFR2 ZFYVE28 ZGPAT ZMAT4 ZMIZ1 ZMPSTE24 ZNF143 ZNF254 ZNF256 ZNF263 ZNF275 ZNF329 ZNF341 ZNF365 ZNF385D ZNF407 ZNF417 ZNF423 ZNF48 ZNF486 ZNF487 ZNF512B ZNF516 ZNF532 ZNF534 ZNF544 ZNF550 ZNF565 ZNF568 ZNF578 ZNF585B ZNF592 ZNF606 ZNF608 ZNF618 ZNF664-RFLNA ZNF678 ZNF7 ZNF707 ZNF710 ZNF732 ZNF735 ZNF736 ZNF75A ZNF768 ZNF777 ZNF787 ZNF8 ZNF808 ZNF813 ZNF814 ZNF875 ZNF879 ZNF880 ZNRF1 ZNRF3 ZSCAN1 ZSCAN18 ZSWIM4 ZSWIM5 ZSWIM6

Column: jciinsight-6-132335-s029.xlsx-pH19_sPIF_DM_CpGs-Unnamed_8
Caption: Supplemental data set 1
Genes (591): ABCA13 ABCB4 ABCC1 ABCC12 ABLIM1 ABR ACSL1 ACTR6 ADAMTS1 ADAMTSL2 ADCYAP1R1 ADGRA1 ADGRD2 ADM2 ADPRHL1 ADRA2A ADRB2 AGPAT5 AJAP1 ALDH1A2 ALKAL2 ALOX15 ANAPC2 ANKH ANKRD27 ANKRD30B ANKRD6 ANO2 ANO3 AQP12B ARHGAP40 ARHGEF26 ARL10 ARL4A ARTN ASIC2 ATP2A3 ATP8B1 ATP9A B3GALT5 B3GNT3 BAIAP2 BAIAP3 BARX1 BATF3 BCR BNIP1 BTBD1 BTN1A1 C14orf132 C1QTNF8 C1orf94 C5orf47 CA10 CA3 CA7 CACNA1C CACNA1D CACNA2D3 CACNB3 CAMK1 CAMKK2 CARMIL2 CATSPERZ CBS CCDC125 CCDC74B CCDC9 CCNA1 CD24 CD9 CELSR1 CENPC CEP131 CEP43 CFAP20 CFD CHADL CHD3 CHD5 CHIT1 CHODL CHRDL2 CHRND CHTF18 CIART CIDEA CIMIP2C CLEC18C CLEC2L CLEC9A CMTM2 CNIH4 CNR1 COL23A1 COPS6 COQ7 CPNE5 CPNE7 CR2 CRACDL CREB3L3 CRLF3 CRTC3 CRYAB CSRNP1 CTCFL CTTNBP2 CYB561 CYB5R2 CYBC1 CYP26A1 CYP39A1 D2HGDH DBNDD2 DEPDC7 DGKI DIP2A DLG1 DLG3 DLG4 DMC1 DMRT2 DNAJB14 DNAJC4 DNHD1 DNLZ DNM3 DPEP1 DPP10 DPP4 DPY19L2 DRD2 DUOX1 DUSP2 DYNC1H1 ECE2 ECEL1 EGFL7 EGR3 EIF2AK4 EIF4E3 ELFN2 ELMOD1 EMC10 EML1 EMP3 ENC1 ENPP4 ENTPD2 EPHA6 EPS8L2 ERICH6 EVX2 EXD3 F2R F3 FAM76A FAS FBLIM1 FBLL1 FGF11 FGF14 FGF22 FHL2 FKBP2 FLI1 FOS FOXE3 FOXF2 FRAS1 FRMD5 FUCA2 FUOM GABRB3 GALNT6 GAREM2 GATA6 GDF10 GDNF GFI1 GIMAP8 GINS2 GJA4 GLI2 GLP1R GNAI2 GNAS GPR173 GPR176 GPR20 GPR27 GPR31 GPR39 GRB7 GREB1 GREP1 GRIN2C GRTP1 GSG1L HAS3 HCN2 HCRTR1 HDAC7 HDLBP HECW1 HES6 HEXD HID1 HLA-DPA1 HLA-F HLF HLX HNF1B HNF4A HNRNPH1 HOXD11 HPCAL1 HS3ST2 HSFX2 HSPA1L HTR1B HTR4 HYCC1 HYI IAH1 ICAM1 ID1 IKZF1 IL17C INPP5B INPP5J INTS4 IQANK1 IQCN IQSEC2 IRAK2 IRF5 IRX1 IRX4 ISM2 ITGB2 ITGB4 ITIH4 IZUMO4 JPH3 KANK1 KCNA3 KCNB2 KCNH5 KCNH8 KCNIP2 KCNIP3 KCNIP4 KCNJ2 KCNK10 KCNQ4 KCNS2 KCTD19 KDM2A KDM4B KHSRP KIAA0040 KLC4 KRT5 KRTAP17-1 KSR2 LAMA3 LAMC3 LAMP3 LATS1 LGI3 LHX8 LHX9 LIMS2 LMO7 LPAR2 LRP1 LRRC26 LRRC36 LRRC4 LRRC73 LRRC75B LRRFIP1 LRRK2 LRRN1 LVRN LY6D LYNX1 LZTFL1 MACF1 MAF MANEAL MAP3K15 MAPK11 MAPK8IP2 MARCHF11 MATN3 MBP MCF2L MED18 MEST MID1IP1 MINAR1 MLNR MLST8 MMP25 MOSPD3 MPPED1 MPPED2 MRGPRE MRGPRG MSRB3 MT1A MTARC1 MTCL1 MYBBP1A MYDGF MYO15B MYT1L NAA10 NAV2 NCBP3 NDRG4 NEFH NEGR1 NEK6 NETO1 NEU4 NFASC NFIX NHERF2 NIPA1 NIPAL3 NKAIN1 NKAIN2 NLGN4X NLRP4 NMBR NOD2 NOL4 NOTUM NOXA1 NPAS1 NPAS4 NPBWR2 NPHP4 NPM2 NPTX1 NR4A1 NR4A2 NRARP NRXN3 NSD2 NTF3 NTSR1 NUDT16L1 NWD2 OLFM1 ONECUT1 PABPC3 PADI2 PAFAH1B2 PAK6 PAM16 PANX2 PAPOLA PARL PAX5 PAXX PCCA PCDHGA7 PDE10A PDE4B PDE8B PDIA6 PDX1 PELI1 PENK PEPD PER3 PGCKA1 PGM3 PHACTR3 PHAF1 PHC1 PHC2 PHF11 PIM3 PIWIL4 PKIG PLA2G7 PLD6 PLEC PLXNA4 PNMA3 PNMT PODNL1 POU3F1 POU4F3 PPP1R1B PPP1R42 PRDM14 PRICKLE4 PRKAR1A PRKAR1B PRKCB PRKCH PRMT2IP PROCA1 PRR18 PRSS16 PRX PSMA7 PSTPIP1 PTK6 PTPRB PTPRN RAB11FIP5 RAB27A RAB3D RAB43 RAB5IF RAD51AP2 RALGDS RANBP10 RASD2 RASEF RASGEF1B RASGRF1 RASGRF2 RASIP1 RBBP9 RBM38 RBPMS2 RCAN3 REDIC1 RGL1 RGMA RGS11 RGS12 RHOD RIPPLY3 RNASET2 RNF167 RNF180 RNF208 ROBO3 RPH3A RPL26L1 RPS14 RSBN1 RSPO4 SACK1F SALL1 SCARF2 SCN4B SCP2 SCRT1 SCUBE1 SCUBE3 SDK1 SEMA6D SEPHS2 SH3GL3 SHANK2 SHH SHOX SHROOM1 SKOR1 SLC10A4 SLC15A3 SLC16A14 SLC16A3 SLC26A5 SLC30A2 SLC39A4 SLC5A7 SLC9C1 SLCO4A1 SLFN13 SMARCC1 SMG6 SNAP25 SNRPC SNTG2 SNX24 SNX32 SNX8 SOX1 SOX21 SOX30 SOX5 SOX7 SPAG6 SPATA31C1 SPIDR SPON1 SPTBN4 SSC4D SSTR5 ST3GAL1 ST6GAL2 ST8SIA1 STAC STIL STK32A STK33 STMND1 STX6 STYK1 SUMO3 SUPT7L SYT15 TAF9B TBCA TBX15 TCAF1 TDRD9 TFAP2A TFR2 TGFBRAP1 TGM2 THEMIS2 THSD7A TIAM2 TLE4 TLX2 TMEFF2 TMEM132E TMEM150B TMEM150C TMEM168 TMEM178B TMEM200A TMEM8B TNFRSF10D TNFRSF8 TOP3A TOX3 TP53AIP1 TP53I13 TRABD2B TRAPPC9 TRIM13 TRIM14 TRIM41 TRIM51 TRIM58 TRPC4 TTC7A TUBB2A TUBB3 TUNAR TWIST1 UAP1L1 UBE2Q2 ULK3 UNC45A USE1 VAMP5 VDAC3 VENTX VSTM1 VSX2 WNT2B WNT7A WNT7B XKR4 XKR9 XRN1 XYLT2 YTHDF1 ZAN ZBTB7C ZC2HC1C ZCCHC14 ZDHHC24 ZFP90 ZFYVE26 ZMYND12 ZNF329 ZNF549 ZNF682 ZNF695 ZNF703 ZNF768 ZNHIT2 ZPBP2 ZSCAN1 ZSCAN23
